Paper: PMC5588726
Source: Rummagene, which extracts columns of genes from supplementary tables. Genes are given as human symbols even where the study used another organism, and not in the table's order.

Column: 12967_2017_1289_MOESM3_ESM.xlsx-gene_800-Table_S2_Differential_expression_analysis_of_relapsed_and_local_cell_lines
Caption: identify differentially expressed genes between relapsed and primary cell lines, and a set of 7**3**  Additional file 3: Table S2. Gene array analysis of altered gene expression in advanced UMSCC cells. A. RNA and DNA were purified from seven pairs of UMSCC cell lines for gene array analysis and validation of interested genes. B. List of top diseases and bio functions generated by Ingenuity Pathway Analysis software
Genes (410): ABCA4, ABCB4, ABCC11, ABCG4, ACHE, ACKR3, ACRBP, ACSL6, ACTR2, ADAM11, ADCY1, ADCY2, AIMP1, AKNA, AMDHD2, AMPD3, ANAPC7, ANKRD53, AP3M1, APBA3, ARHGDIA, ARMC6, ARMCX4, ARNT, ASB13, ASIC1, ASIC3, ATAT1, BAAT, BCAS3, BCL2L10, BCL2L15, BCL6B, BCLAF1, C12orf76, C19orf73, C2CD2L, C3orf52, CA5B, CALCOCO1, CALCRL, CAMKMT, CASQ1, CATSPERG, CBR3, CCDC102B, CCDC126, CCDC88C, CCL19, CCL25, CD1A, CD200R1, CD7, CDX2, CENATAC, CFAP68, CIMAP2, CIMIP5, CLCN5, CLEC14A, CLUH, CNDP1, CNTNAP5, COLQ, COPS9, CPAMD8, CSF2RB, CSF3R, CSH2, CSMD2, CST1, CXCL17, CYP2A6, CYP2A7, DCAF6, DCAKD, DCC, DDIT4, DDN, DENND4C, DEPDC5, DHRS11, DHRS12, DKKL1, DLGAP4, DMRTB1, DNAJC3, DPAGT1, DPPA4, EDNRB, EFR3B, EHD2, EHMT1, EIF2B5, EIF2S3, EIF4A2, ENTREP1, EPHA8, EPS8L3, ETNPPL, EXOC3L1, EXOC3L4, FADS6, FAM76A, FAM89B, FANCG, FAR2, FASN, FAT3, FBLN7, FBP2, FBXO42, FBXO46, FCN2, FER, FEV, FFAR1, FGD1, FOXL2, FRMD6, FRMD7, FYTTD1, GDPD4, GFRA2, GHRL, GIPC3, GLB1L2, GLCE, GLDC, GLYAT, GML, GNL3L, GNRH2, GP6, GPR108, GPR119, GPR150, GPRIN1, GRIK4, GRK1, GTPBP6, H1-2, H2AC11, H2AC6, H2BC12, H2BC13, H2BC14, H2BC17, H2BC3, H2BC9, H3C4, HAX1, HEATR4, HEPH, HNRNPF, HS3ST2, HSP90AA1, HSPA6, HSPD1, HTR3E, ICE2, ICOS, IDI2, IL1RAPL2, INMT, IQCF2, ITGBL1, JADE3, KCNE1, KDELR1, KHK, KIAA0408, KIF1C, KIF6, KLF1, KLHL24, LCN12, LEF1, LHX4, LIPI, LMAN2L, LPA, LPP, LRCOL1, LRRC25, LRTM3, LYSMD1, LYZ, MAGEC3, MAJIN, MAPT, MED25, MELK, MEN1, MESD, MLF1, MME, MORF4L1, MPIG6B, MRE11, MROH8, MRPL12, MRPL38, MS4A1, MS4A6E, MTFR1L, MTFR2, MTSS2, MUC5B, MYF5, MYH2, MYLK3, MYO15A, NAB1, NABP2, NBEAL2, NCOA2, NDUFB6, NECAP2, NPHS1, NR1I2, NR2E1, NRAP, NRGN, NSG2, NUDT8, NUP37, NXPH4, OCM2, ODF2L, OLFML1, OPN1SW, OR10H4, OR12D3, OR1D2, OR2B2, OR51B4, OTOGL, PACRG, PALLD, PARD6A, PARPBP, PBXIP1, PCDH10, PCDHA8, PCID2, PDE7B, PDZK1IP1, PECAM1, PEX19, PEX39, PIGZ, PIK3CA, PKDREJ, PKNOX2, PLA2G12B, PLD1, PLXNC1, POLA1, POLE, PPFIBP1, PPP1R1A, PPP2R1B, PPY, PRG2, PRICKLE4, PRKAB2, PRLHR, PRPF8, PRSS1, PRSS33, PRUNE1, PRX, PSD3, PSKH2, PTCH2, PTOV1, PXMP4, RAD51C, RAD54L2, RALYL, RANBP3L, RARRES2, RASGEF1B, RBBP7, RBM26, RGS7, RHBDF1, RIMBP2, RIT2, RITA1, RLBP1, RMC1, RNASET2, RNF7, RNGTT, RPL35A, RPRML, RPS8, RPTOR, RRM2, RTN4RL1, S1PR3, SAMTOR, SARAF, SART3, SCML2, SCN2B, SFT2D3, SGO1, SGSM1, SHOX, SKIL, SLC16A4, SLC1A7, SLC23A1, SLC25A15, SLC25A33, SLC26A7, SLC28A1, SLC37A4, SLC5A9, SLCO4C1, SMC1A, SMYD4, SMYD5, SNURF, SOBP, SORCS2, SOS2, SPATA31G1, SRC, SRPRA, SSH2, ST3GAL4, STARD13, STH, STK32B, STOML1, SYNE3, TAAR5, TARP, TARS3, TBC1D17, TBC1D26, TBCC, TBL1XR1, TBL3, TEF, TEX19, TEX30, TEX36, TIGD7, TIMM10, TLDC2, TLR7, TLX3, TMED6, TMEM190, TMEM252, TMEM255B, TMEM273, TMPRSS6, TMUB2, TNFAIP8, TRAPPC6B, TRIM10, TRPA1, TRPM8, TSPAN13, TSPAN16, TSPY3, TTC23, TXNRD3, UBA5, UNC5A, UPB1, USP28, USP29, UTP14C, VAMP3, VASN, VAX2, VCF2, VCP, VPS26B, VPS8, WDR75, WFDC1, WNT8B, XIRP2, YEATS4, YPEL5, YRDC, ZBTB1, ZFP28, ZKSCAN3, ZNF142, ZNF169, ZNF250, ZNF436, ZNF444, ZNF581, ZNF587B, ZNF660, ZNF703, ZNF799, ZNHIT6, ZPBP, ZSWIM1
